Paper: PMC7282179
Gene lists read by software from the paper's tables and supplementary files (Rummagene). Names were converted to human gene symbols, whatever the organism studied; row order is not kept.

Column: 12863_2020_865_MOESM2_ESM.xlsx-Tabelle1-Gene_Symbol
Caption: Additional File 1 for LR (see Supplementary Material, Additional File 1) and Additional File **2**  Additional file 2: Chromosome wide significant marker in LW after Bonferroni correction (p < 0.05). * = also genome wide significant (p < 0.05), n.m. = not mapped, UGV = upstream gene variant, DGV = downstream gene variant, SRV = splice region variant, I = intron variant, SYN = synonymous variant, IG = intergenic variant, 5’PUTR = 5′ prime UTR variant, 3’PUTR = 3′ prime UTR variant; Variance per SNP = explained phenotypic variance per significant SNP, SE = standard error
Genes (8): ADAM8 CALY CFAP46 CYP2E1 ECHS1 KNDC1 LRRC27 MTG1

Column: 12863_2020_865_MOESM1_ESM.xlsx-Tabelle1-Gene_Symbol
Caption: significant associated markers per trait along with their position are presented in Additional File **1**  Additional file 1: Chromosome wide significant marker in LR after Bonferroni correction (p < 0.05). * = also genome wide significant (p < 0.05), n.m. = not mapped, UGV = upstream gene variant, DGV = downstream gene variant, SRV = splice region variant, I = intron variant, SYN = synonymous variant, IG = intergenic variant, 5’PUTR = 5′ prime UTR variant, 3’PUTR = 3′ prime UTR variant; Variance per SNP = explained phenotypic variance per significant SNP, SE = standard error
Genes (13): ANKRD11 CD109 CD63 CDYL2 CMIP CS CYP2E1 DPEP1 ESYT1 RNF41 SLC39A5 STAT2 TAC3
